Paper: PMC10290684
Gene lists read by software from the paper's tables and supplementary files (Rummagene). Names were converted to human gene symbols, whatever the organism studied; row order is not kept.

Column: 42003_2023_5049_MOESM2_ESM.pdf-9-Gene
Caption: Lipid accumulation in miR-27b−transfected cells was approximately sevenfold that in control mimic-transfected cells (Fig. **1**)  Supplementary Materials
Genes (81): ACADL, ADGRD1, AIF1L, AKIRIN1, AQP11, ARF3, ASPH, ATOH8, B4GALT3, BEX3, BRPF3, C2CD2, CAB39L, CALM3, CBX1, CCNG1, CHIC1, CKAP4, CNTLN, CSMD1, DCHS2, DCP2, DDAH1, DIPK1A, DOCK8, DPYD, EFNA5, ELF5, GAPT, GCH1, GDF6, GRM5, GXYLT1, HDHD2, HNF4G, HRH3, LAIR1, LIFR, LIN28B, MARK1, MATN3, MBD2, MDH1B, MFAP3L, MREG, MRO, MSN, NECAP1, NEK1, NEK6, NEMP2, NODAL, NPEPPS, OLFM1, OLFML2A, PAQR9, PEG10, PEX19, PHLPP2, PPARG, PPIF, PPIL6, RCBTB1, RGPD5, RPIA, SERPINA11, SFTPA1, SFXN4, SLC30A10, SLC7A2, TFPI, TLCD4, TMEM174, TMTC4, TSLP, TSPYL5, UAP1, USP46, VPS53, XIRP1, ZNF568

Column: 42003_2023_5049_MOESM2_ESM.pdf-10-Unnamed_0
Caption: Lipid accumulation in miR-27b−transfected cells was approximately sevenfold that in control mimic-transfected cells (Fig. **1**)  Supplementary Materials
Genes (51): ADGRD1, AQP11, ARF3, ASPH, ATOH8, B4GALT3, BEX3, BRPF3, C2CD2, CAB39L, CALM3, CCNG1, CHIC1, CKAP4, DCP2, DDAH1, DIPK1A, DOCK8, DPYD, EFNA5, GRM5, GXYLT1, HNF4G, KIAA0319L, LAIR1, LIFR, MAIP1, MARK1, MATN3, MREG, MSN, NECAP1, NEK1, NEK6, NEMP2, NPEPPS, OLFML2A, PAQR9, PHLPP2, PPARG, PPIF, SERPINA11, SFXN4, SLC30A10, SLC7A2, TFPI, TLCD4, TMEM174, TSPYL5, USP46, VPS53

Column: 42003_2023_5049_MOESM2_ESM.pdf-11-qPCR_primers
Caption: Lipid accumulation in miR-27b−transfected cells was approximately sevenfold that in control mimic-transfected cells (Fig. **1**)  Supplementary Materials
Genes (41): ADGRD1, AQP11, ARF3, ASPH, B4GALT3, BEX3, BRPF3, C2CD2, CAB39L, CALM3, CCNG1, CKAP4, CORIN, DCP2, DIPK1A, DPYD, GAPDH, HNF4G, KIAA0319L, LIFR, MAIP1, MARCHF1, MARK1, MATN3, MBD2, MREG, NECAP1, NEK1, NEK6, NEMP2, NPEPPS, PAQR9, PHLPP2, PLEKHJ1, PPIF, SFXN4, SLC7A2, TFPI, TLCD4, USP46, VPS53

Column: 42003_2023_5049_MOESM4_ESM.xlsx-Sheet1-Supplementary_Data_set_1_Genes_with_fold_change_cut-offs_of_2_miR-27b_vs_contol_in_microarray_analysis
Caption: 403 genes with twofold up- and down-regulated expression in miR-27b-transfected cells, respectively (Supplementary Data **1**)  Supplementary Data 1
Genes (430): A4GNT, ACE2, AMHR2, ANKRD13B, ANKRD35, ANKRD40CL, ANKS4B, ANXA13, AP1S3, APLN, APOBEC3C, APOL5, ARFGEF3, ARHGAP27, ARL3, ARMH4, ASB11, ASIP, ATP2B4, ATP2C2, B4GALNT4, BAIAP2L2, BATF, BBOX1, BCAS1, BCL11A, BIK, BTC, BTN1A1, C11orf86, C11orf96, C19orf33, C1orf116, C2CD4B, C2orf81, C6orf132, C9orf152, C9orf72, CA11, CACNB3, CACNG1, CACNG4, CALHM2, CALHM3, CAPN8, CAVIN2, CAVIN3, CBR3, CCDC30, CCDC80, CCL28, CCNJL, CCR1, CCRL2, CD3D, CD3G, CD72, CD8B, CDCP1, CDH16, CDHR4, CES5A, CFAP36, CFAP52, CHRNB3, CLDN4, CLEC1B, CLEC3B, CLIC5, CLIP3, CLTRN, CNIH3, CNTNAP2, CNTNAP3B, COL4A4, CORO1A, COX7B2, CRIP1, CRIP3, CSPG4, CXCL12, CYBRD1, CYP26C1, CYP2S1, DBNL, DCN, DDIT4L, DEFB1, DHDH, DHRS2, DISP2, DKK3, DLL3, DNAH17, DNAJB8, DPYSL3, DRC11, DSEL, E2F2, EFCAB10, EFCAB6, ELAVL4, ELOVL4, EMP1, EMP3, EOMES, EPB41L1, EPHA1, EPHB3, EPS8L3, ERICH5, FABP3, FADS2, FAM124A, FAM133A, FAM53A, FAM76A, FAR2, FAXC, FBXL7, FBXO41, FBXW12, FCGBP, FCGR2B, FCRL5, FGF18, FIBIN, FLYWCH1, FLYWCH2, FMOD, FOXD1, FSD1, FUT1, FYN, FZD2, GAGE2B, GALNT6, GDF15, GDNF, GIPC3, GLS2, GNAZ, GOLGA6A, GPAT2, GPR137B, GPR161, GPR162, GPR4, GPRC5A, GPRC5B, GPRIN2, GPX2, GRIK4, GSC2, HBS1L, HK1, HKDC1, HLA-DMB, HLA-DQA2, HPSE, HS3ST1, HS3ST3A1, HS3ST5, HSD3B1, HSD3B7, HSPA12A, HSPA6, HSPB3, HTN3, HTRA4, IFI27L2, IFITM1, IGFBP1, IGFBP3, IGFL3, IGSF9, IL17B, IL17RA, IL22RA2, IL36B, IL5, INHA, IQCF1, IQCF5, ITGB8, ITLN1, ITLN2, JADE2, JAK3, JAKMIP2, KATNAL1, KCNC2, KCNK10, KCNK12, KCNK13, KCNS3, KCTD12, KIF3A, KIF3C, KIF5A, KIF5C, KIR2DL5A, KPNA7, KRTAP13-3, KRTAP3-1, KRTAP5-8, KRTAP9-4, KRTAP9-7, LCN10, LDAF1, LGALS7, LHX2, LHX9, LMLN, LOC728743, LRP12, LRRC49, LRRN1, LYPD1, LYPD4, LYPD6, MALL, MAP3K12, MBOAT1, MC1R, MCF2L, MDGA1, MEIS3, MEOX2, MET, MICAL1, MINAR2, MISP, MLF1, MLN, MSMP, MSR1, MTMR11, MUC13, MUC6, MUC7, MYBPC1, MYBPHL, MYRIP, MYZAP, N4BP3, NFATC4, NFE2, NFIB, NHLRC1, NOTCH4, NPSA, NPY, NR0B2, NR1I2, NRSN1, NTF4, NTN1, NXF3, NXNL2, ODF2L, OLFML2A, OR10K1, OR10S1, OR10X1, OR2A14, OR52I1, OR6M1, OTC, PAGE4, PAK5, PALM3, PAQR5, PARM1, PAX6, PCNX2, PCSK5, PCYT1B, PDE8B, PGC, PGM5, PIP5KL1, PIWIL4, PLAC1, PLB1, PLCB2, PLCXD3, PLEKHG1, PLEKHH2, PLPPR5, PM20D1, PNMT, POPDC2, POTEE, PPL, PPP1R14A, PPP2R2D, PRG2, PRODH, PRPH, PRR23A, PRSS2, PRSS3, PRSS8, PRY2, PSAPL1, PTPRR, PTX3, PVALEF, PYCARD, RAB27B, RAB33A, RAB44, RAB7B, RANBP3L, RASD1, RASGEF1B, RASSF2, RCSD1, REEP2, RETREG1, RFLNA, RHOV, RIMS1, RIPK3, RIPOR2, RNF17, RNF183, RRAD, RSPH1, RTN4R, RUNX1, RYR1, S100A14, S100A3, S100A4, SCARA5, SCN3B, SCN4B, SELL, SFRP5, SGCG, SH2D3C, SH2D6, SH3TC2, SHOC1, SLC28A1, SLC28A2, SLC35A4, SLC39A4, SLC3A1, SLC7A8, SLITRK3, SMAD5, SMIM24, SNCA, SNX22, SORCS1, SPINT3, SPOCK2, SRCIN1, ST6GALNAC1, STAT4, SV2A, SYPL2, SYT1, SYT11, TAGAP, TAL2, TAP2, TAS2R46, TBC1D1, TBX15, TBX4, TCP11, TEX13B, TFEC, TFF1, TFF3, TGFB1I1, TGM4, THSD4, TIMP4, TLR2, TMC5, TMEFF2, TMEM151B, TMEM200C, TMEM45B, TMSB15A, TNNC2, TP73, TPH2, TPTE2, TRANK1, TREH, TRERF1, TRIM15, TRIM46, TRIM50, TRIM7, TRIM9, TRPM2, TSC22D3, TSPAN12, TSPEAR, TSPO2, TTC9B, TUBB3, UGT1A6, UGT1A8, UNC93A, UPK1B, VKORC1, VSIG8, WDR54, WDR5B, WIF1, XAF1, ZBTB47, ZC3H11D, ZCCHC12, ZCCHC18, ZNF25, ZNF431, ZNF488, ZNF585A, ZNF599, ZNF827, ZPLD1

Column: 42003_2023_5049_MOESM5_ESM.xlsx-Sheet1-Suplementary_Data_set_2_Genes_with_fold_change_cut-offs_of_-2_miR-27b_vs_contol_in_microarray_analysis
Caption: aimed to identify genes that mediate lipid accumulation in Huh-7 cells as targets of miR-**2**  Supplementary Data 2
Genes (199): ABHD17C, ABITRAM, ACADL, ACER1, ACOXL, ADGRD1, AIF1L, AKIRIN1, ALDOB, AQP11, ARF3, ARHGAP24, ASPH, ATOH8, B4GALT3, BEX3, BRPF3, C1QC, C2CD2, C4orf17, CAB39L, CACNA2D1, CALM3, CARNMT1, CBX1, CCDC170, CCNG1, CCPG1, CEACAM4, CHD5, CHIC1, CHRDL2, CHRFAM7A, CHST8, CKAP4, CLDN14, CMTR2, CNTLN, COL5A3, CORIN, CRHR1, CSMD1, CTCFL, CTR9, DCAF12L1, DCHS2, DCP2, DDAH1, DDR1, DEFB129, DIPK1A, DMRTA2, DMRTB1, DNAI1, DOCK8, DPH6, DPYD, EBF2, ECM2, EFCAB9, EFNA5, ELF5, F13B, FANK1, FBP2, GABRG2, GAPT, GARNL3, GCH1, GDF6, GFRA3, GH1, GOLGA6L6, GPR132, GRK5, GRM5, GTF2H2C_2, GXYLT1, GYPB, HAP1, HBD, HDHD2, HEY1, HMCN2, HMX3, HNF4G, HRH3, HTR3A, HYAL4, IDI2, IL1RN, IL27, IL2RB, ITPRID1, KIAA0319L, KLHL27, KRT86, KRTAP10-12, KRTAP10-2, KY, LAIR1, LIFR, LIN28B, MARK1, MATK, MATN3, MBD2, MDH1B, MFAP3L, MIB2, MINPP1, MREG, MRO, MSN, MTARC1, MUC22, MYO16, NATD1, NECAP1, NEK1, NEK6, NEMP2, NODAL, NPEPPS, NR6A1, OAS3, OLFM1, OLFML2A, OR10W1, OR11H6, OR13C2, OR4D10, OR51A2, OR5P2, OR8I2, PAPPA2, PAQR9, PCMTD1, PEG10, PEX19, PHLPP2, PIK3C2G, PLEKHJ1, POF1B, POMC, PPARG, PPIF, PPIL6, PSD2, RCBTB1, RGPD5, RHOJ, RPIA, RUFY4, SAA4, SAXO6, SEC16B, SEMA5B, SEPTIN7, SERPINA11, SFTPA1, SFXN4, SIDT1, SLC16A6, SLC30A10, SLC7A2, SMN2, SP140, SPRR2E, SRMS, SST, ST6GAL2, STARD6, STRADB, STRC, SULT1E1, SVIP, SZRD1, TCF15, TDRD5, TEX36, TFPI, TLCD4, TMEM174, TMEM254, TMTC4, TNFSF12, TSLP, TSPYL5, UAP1, UMODL1, USH2A, USP46, VCF2, VPS53, WASHC2C, WDR49, XIRP1, ZNF568
